Source: Rummagene, which extracts columns of genes from supplementary tables. Genes are given as human symbols even where the study used another organism, and not in the table's order.

Genes (29): ABHD5 CADM1 CAPN10 CHRM3 CIB3 COMMD10 DCAF8 ERGIC3 HNF1A IL23R IL24 IL6ST KIR3DL2 KLRC3 LPIN2 MAP3K13 MOG MPHOSPH6 MST1 PDLIM7 SAG SESN3 SNRK TBX3 TLL1 TRIM31 WNK2 ZNF544 ZSCAN23
Column: ehp0113-001747.nxml--Gene_symbol
Caption: 2.0 (Table 3), and 33 genes were down-regulated with a treatment:control ratio ≤ 0.5 (**Table 4**)  Genes down-regulated by ZnSO4ZNF390TLL1IL23RLPIN2CAPN10IL6STCOMMD10MOGCHRM3SESN3MST1IGSF4PDLIM7TCF1SDBCAG84ZNF544SAGKLRC3PRG-3PRKWNK2TRIM31TBX3KIR3DL2RRP4ABHD5MPHOSPH6IL24H326CIB3SNRKMAP3K13

Paper: PMC1314916
